Gene lists read by software from the paper's tables and supplementary files (Rummagene). Names were converted to human gene symbols, whatever the organism studied; row order is not kept.

Genes (137): MED12L A4GALT F10 MYMK HK1 STAB2 SPG11 RGS3 GGT7 NPPA ADAMTSL2 STKLD1 SLC44A2 KIRREL3 PEPD MR1 NAGA GRK5 MTCL1 OBP2B PLCE1 F11 SURF4 FUT8 OR4C6 ST18 TRIM58 ANGPT1 ROBO2 HLA-C CARMIL1 MYBPC3 AP1M2 KIFAP3 LRAT EPHA3 SIX5 GBGT1 PROCR PTPRN2 CLEC4M PLEK IQGAP2 TP53BP1 PLCL1 ATXN2 TSPAN15 COPZ1 MAP3K2 CNBD2 PLCG2 ZMIZ1 LIPH GP6 PSORS1C1 MYH10 GALNT2 RPRD2 C3orf22 ADK STXBP5 APOC1 LIMS2 ADAMTS13 GNPTG MED22 SELP STRC DPT SMG6 DNM1L ABO HHIPL1 XXYLT1 KLKB1 REXO4 NCALD PNPLA3 ATP1B1 C4BPA PIF1 CYP27C1 GDF5 FGB ATP6V0D2 SURF2 FGG CNRIP1 MMP24 SURF6 RBPMS SERPINA1 ZFPM2 NFIC ATG4D NEUROG3 FAM168A TACR2 DHX16 SCARA5 UROC1 F2 FADS2 EDEM2 SELL DBH CHD3 CPNE8 PLRG1 PROZ PROC F5 RASIP1 FADS1 QSER1 RALGDS DAGLA VWF CPAMD8 CYP4V2 AMBRA1 THBS2 MEGF11 SLC2A6 DCHS2 FGA LMOD1 ABCA6 DAB2IP MYH7B NME7 TRPC4AP CDH15 DNM2 UQCC1 LRP4 CATSPERB
Column: mmc1.docx-1-Supplemental_Table_2_Information_of_genetic_variants_associated_with_venous_thromboembolism_in_the_UK_Biobank1_7

Paper: PMC11734017
